Paper: PMC11066151
Source: Rummagene, which extracts columns of genes from supplementary tables. Genes are given as human symbols even where the study used another organism, and not in the table's order.

Column: Table_1.xlsx-Bulk-top_table-ID
Genes (133): ABHD12, ALDOC, ALS2CL, AMPH, APOD, ARFRP1, ASCL2, ATG2B, ATP11A, BIN1, BLNK, BORA, BSPRY, C1orf105, C3orf22, CABIN1, CACYBP, CADM3, CCDC144A, CCL7, CCNB1IP1, CD3D, CDH9, CDHR1, CHGA, CIMIP1, CLCN4, CLCN6, CLDN4, CLYBL, COL10A1, COL5A1, COMMD3-BMI1, CXCL9, CYB5R5, CYYR1, DCPS, DHRS12, DIPK1A, DMKN, DUSP28, EBI3, EMX2, EPB41L4B, FAM229B, FBXO2, FLII, FN3KRP, FUT2, GAS2, GBA2, GBP1, GBP5, GC, GEM, GPALPP1, GRM4, GSKIP, HAX1, HBB, HEATR3, HOMER2, IDH3G, IRAK4, IRF1, KCNE1, KIAA1549L, KIF7, LDB3, LEP, LOC100533997, LRRC63, LY6G6C, MBLAC2, MEST, MORC2, MPV17, MROH2B, MTRF1, MUC2, MYO15B, MYOC, NDFIP2, NOX1, NPEPL1, NR2F6, NTM, OPHN1, OR1I1, OR6Q1, PCDH20, PCYT1B, PKD1L1, PLAAT4, PLIN1, POU1F1, PRKCI, RABL2A, RFX2, RIDA, SBSPON, SHISA4, SLC4A10, SMIM2, SORL1, SPIN2B, ST6GAL2, TACR3, TBC1D7, TBL1Y, TESPA1, TLR2, TMC7, TMEM150B, TMEM176A, TMEM190, TMEM39B, TOX3, TP53I3, TTC7B, UBD, ULK1, UMAD1, UNC5A, UPK1B, VIPR1, ZNF254, ZNF433, ZNF527, ZNF624, ZNF662, ZNF679, ZNF681

Column: Table_1.xlsx-Invasion_front-top_table-ID
Genes (257): A1CF, ADAMTS14, ADGRG1, ADH4, AGBL1, AGMAT, AJAP1, AJUBA, AKAP11, ALDH8A1, ANAPC7, ANKEF1, ANKH, ANKRA2, ANXA3, APOD, APOL1, ARHGAP28, ARHGAP40, ARL8A, ARMCX6, ATIC, B3GAT3, BECN1, BKGD, BLZF1, BPIFB6, C11orf68, CA5B, CAMK2N1, CAPN2, CCR2, CD3D, CDC14B, CDC16, CDH1, CEACAM5, CERCAM, CHCHD5, CHMP4B, CHRM3, CHRND, CLDN1, CLDN19, CLDN3, CLDN4, CLIC5, CNEP1R1, CNOT1, CNTN3, COA5, COL10A1, COMMD4, COX7A2L, COX7B, CR2, CRYL1, CSNK2A2, CTXN2, CYRIA, DDX27, DDX60L, DEFB105A, DEXI, DHX32, DNAJC12, DNAJC15, DNAJC5G, DNPH1, DNTTIP1, DOK4, DRAM2, DRD2, DSP, DUSP1, EDNRA, EIF4G3, ELF1, ENPP1, EPB41L4B, EPCAM, ETV6, EZH1, FAM24A, FAM76A, FBXO9, FBXW8, FERMT1, FN1, FRG1, GABPB2, GABRA3, GCNT2, GDE1, GDPD3, GIMAP1-GIMAP5, GIMAP4, GNL1, GNLY, GPR22, GPX4, GRIN3A, H2BW2, HDHD3, HMGB2, HPCAL1, HS6ST3, HSPH1, HTR1D, HYKK, IREB2, ISM1, JUN, KCNAB3, KCNC1, KIAA1958, KRTAP4-7, LCE2C, LDB2, LIPT1, LRIF1, LRRC34, LRRFIP2, LSMEM1, LYPD6, MACC1, MAML2, MANEAL, MATN3, MCF2L, METTL6, MKKS, MLC1, MLX, MME, MOV10L1, MPC2, MSL1, MTIF3, MYEF2, MYOZ2, NACC1, NDFIP2, NDNF, NET1, NHLRC4, NPEPPS, NUDT4, OLR1, OR2B3, OR6C4, OR6Q1, OR7D4, PAN3, PDK3, PHACTR3, PLA2R1, PLAG1, PLCB3, PLCG2, PLXNA2, PM20D2, PMPCA, POGK, POGLUT2, POLR1D, POLR3B, POTEG, POU3F3, PPDPF, PPP1CC, PRB2, PRKAR1A, PTEN, PTPRK, PVALEF, PYGB, RALY, RANBP2, RDH10, RDH12, RNF128, RNF43, RNF8, RPP30, RSPO3, RUBCNL, S100A10, SANBR, SCFD2, SCMH1, SEC22A, SENP2, SERINC2, SERPINB10, SLC16A12, SLC26A3, SLC35D1, SLC35E2B, SLC44A5, SLC6A8, SLC7A5, SNAPC3, SPATS1, SPR, SRI, ST6GAL2, STX19, STXBP4, SUGT1, SURF6, SYTL2, TACC2, TADA2A, TBC1D23, TCEAL2, TCFL5, TET3, THPO, THRA, THSD4, TIA1, TLR1, TMCO6, TMEM100, TMEM165, TMEM63A, TOX4, TRAP1, TRIM72, TRIO, TSC22D1, TSKU, TSPAN17, TSPAN3, TTC8, UBE2A, UBE2H, UBE2J2, UFC1, USP17L11, USP17L24, VCAN, VPS36, WRAP73, XRCC1, YAP1, YWHAB, ZC3H13, ZDHHC11, ZFP1, ZNF141, ZNF585A, ZNF681, ZNF763, ZNG1B, ZNG1E

Column: Table_3.xlsx-AUC-bulk-ID
Genes (491): ABCE1, ABHD12, ACIN1, ACOT12, ACSL5, ACSM5, ACTR3B, ACVR1C, ADGRF4, ADISSP, AKAP11, AKR7A2, ALDOC, ALS2CL, AMBRA1, AMPD1, AMPH, ANAPC13, ANAPC15, ANGPT1, ANKRD30BL, APCDD1, APCDD1L, APOD, APOL1, AQP10, ARFRP1, ARMC6, ASCC1, ASCL2, ATG2B, ATP11A, ATP6AP1, ATP6V0D1, ATP7B, ATP9A, ATXN7L2, B3GNT8, BARD1, BBS12, BBS2, BCAS3, BCL9, BIN1, BKGD, BLNK, BMP1, BOD1L1, BORA, BPIFA1, BSPRY, BTBD2, BTG2, C10orf105, C10orf71, C12orf57, C1orf105, C2orf42, C3orf22, C6orf120, CABIN1, CABLES1, CACYBP, CADM3, CAMKMT, CAMP, CARTPT, CCDC141, CCDC144A, CCDC167, CCDC188, CCDC43, CCDC88C, CCL7, CCNB1IP1, CCNP, CD3D, CD7, CDH1, CDH9, CDHR1, CDKN2C, CEACAM21, CENPB, CEP295, CFAP161, CHAF1A, CHGA, CIMIP1, CIRBP, CLC, CLCN4, CLCN6, CLDN4, CLYBL, CMC1, COL10A1, COL5A1, COL8A2, COMMD3-BMI1, CORIN, CPNE9, CPZ, CRB3, CREB3, CRYGB, CRYL1, CSPG4, CSTPP1, CTAGE6, CTSS, CXCL9, CYB5R5, CYP4F8, CYYR1, DCAF12L2, DCPS, DCUN1D3, DCXR, DDX19B, DEFA3, DEFB108B, DGLUCY, DHRS12, DIPK1A, DMKN, DNASE2B, DOHH, DTNA, DTX3L, DUSP28, DYRK4, EBI3, ECSCR, EDNRB, ELOVL1, EMC6, EMX2, EPB41L4B, EPHB3, ERCC6L, ERV3-1, ESRRB, ETV3L, EXOC2, EYS, F9, FAM13A, FAM229B, FAM43A, FAM78B, FBXO2, FCGR1A, FCN3, FEZF2, FH, FKBP9, FLII, FLYWCH2, FN3KRP, FREM1, FRMD1, FUT2, GAS2, GBA2, GBP5, GC, GCM2, GEM, GET4, GINS2, GLIS2, GPALPP1, GPR31, GREP1, GRIA2, GRIK4, GRM4, GSKIP, GSTA2, GTF2H1, GYPB, H2BC1, HAL, HAX1, HBA1, HBB, HDDC2, HDGF, HEATR3, HEATR9, HEXIM1, HINT3, HLA-DMB, HOMER2, HORMAD2, HS6ST2, HSD17B7, HSPA1A, IDH3G, IGF2BP1, IGSF10, IHO1, IRAK4, IRF1, KARS1, KCNE1, KCNMB2, KCTD11, KDM6A, KIAA1549, KIAA1549L, KIF7, KIF9, KISS1R, KITLG, KLF16, KLHL25, KRABD4, KRT5, KRTAP10-4, KRTAP3-1, KRTAP5-10, LAYN, LCE1D, LDB3, LEMD2, LEP, LIMD1, LINGO2, LOC100533997, LPXN, LRRC25, LRRC55, LRRC63, LY6G6C, MAGOHB, MALRD1, MAP3K15, MAP6D1, MBLAC2, MBNL3, MEST, MEX3A, MGMT, MIS18BP1, MLH1, MLLT6, MORC2, MPV17, MROH2B, MROH8, MRPS18B, MRPS24, MSX2, MT1E, MTHFD2L, MTRF1, MTX1, MUC2, MYO15B, MYOC, NAA38, NAALAD2, NAT2, NDFIP2, NDRG1, NDUFS6, NEIL2, NEMF, NKAIN3, NOD2, NOX1, NOXA1, NPEPL1, NPRL3, NR2F6, NRAP, NTM, NUDT12, NUFIP1, NUP210, OPHN1, OR10V1, OR1I1, OR2A14, OR2AK2, OR2T3, OR51B5, OR5D3, OR6K3, OR6M1, OR6Q1, OR8U1, OR9A2, OTOP1, OVOL2, PAK1, PC, PCDH20, PCDHB4, PCTP, PCYT1B, PDGFA, PEDS1, PEX13, PFN2, PHF7, PHLPP1, PIWIL2, PKD1L1, PLAAT3, PLAAT4, PLAC8, PLCG1, PLCXD3, PLIN1, PLIN2, PNMA1, PNPLA3, POGLUT1, POLR3F, POU1F1, PPID, PPME1, PPP6C, PRAMEF5, PRB2, PRDM15, PRELID3A, PRKCI, PRODH2, PRPS1L1, PRSS35, PSKH1, PTPN23, PTPN3, QRFP, R3HDML, RAB40B, RAB6D, RABL2A, RASA2, RBM20, REEP2, REEP6, RELL1, RFX2, RGS16, RGS4, RIDA, RLN1, RLN2, RNF128, RPL22L1, RPL3L, RPL5, RPS4Y2, RPS6KL1, RRS1, RTN4RL2, RUBCNL, RXFP1, S100A8, SBSN, SBSPON, SCGB1C2, SCOC, SCP2, SDC1, SDS, SERPINC1, SEZ6L2, SGCD, SHANK2, SHISA4, SIGLEC1, SIKE1, SIRPA, SIRPG, SLC25A20, SLC35E2B, SLC35G4, SLC40A1, SLC43A3, SLC4A10, SLC5A8, SLC68A1, SLC6A6, SLITRK3, SMCO2, SMIM2, SOBP, SORL1, SP100, SP140, SPACA5B, SPAG11A, SPAG11B, SPIN2A, SPIN2B, SPRED3, SPRTN, SRA1, ST6GAL2, STARD6, STEAP3, STIM2, SULT1A2, SYNDIG1L, TACR2, TACR3, TAS2R19, TAS2R20, TBATA, TBC1D10A, TBC1D7, TBL1Y, TBX3, TCF19, TEFM, TENT4A, TESPA1, TLR2, TM6SF2, TMC7, TMEM150A, TMEM150B, TMEM151B, TMEM176A, TMEM190, TMEM215, TMEM229A, TMEM38A, TMEM39B, TMEM63B, TMEM63C, TMTC4, TOX3, TP53I3, TRAM1L1, TTC7B, UBD, UBE3B, UBR3, UCK1, ULK1, UMAD1, UNC5A, UNC5D, UPK1B, USP8, UTP14A, VCPKMT, VIPR1, VPREB3, VSIG10, VWA5B1, VXN, WEE2, ZBED6, ZBTB12, ZG16, ZKSCAN1, ZMYM5, ZNF114, ZNF141, ZNF251, ZNF254, ZNF302, ZNF317, ZNF324B, ZNF346, ZNF362, ZNF383, ZNF433, ZNF503, ZNF511, ZNF518B, ZNF527, ZNF528, ZNF578, ZNF624, ZNF662, ZNF679, ZNF681, ZNF688, ZNF736, ZNF76, ZSCAN12, ZSWIM6

Column: Table_3.xlsx-AUC-invasion_front-ID
Genes (961): A1CF, AASDHPPT, ABCB7, ABCC3, ABCC9, ABCE1, ABHD12, ABHD13, ABHD14B, ABO, ABRAXAS2, ACAA2, ACBD6, ACER3, ADAMTS14, ADAMTS3, ADGRA2, ADGRA3, ADGRG1, ADH4, ADSS2, AGBL1, AGMAT, AGPAT5, AIM2, AJAP1, AJUBA, AK4, AKAP11, AKIP1, ALCAM, ALDH8A1, ALPG, AMDHD1, AMPD3, ANAPC7, ANKDD1B, ANKEF1, ANKH, ANKRA2, ANKRD30A, ANKRD40, ANXA3, AOC1, APEX1, APMAP, APOD, APOL1, APP, APRT, ARFRP1, ARHGAP17, ARHGAP28, ARHGAP40, ARHGDIG, ARHGEF35, ARID2, ARL8A, ARMCX6, ATG4A, ATIC, ATP6AP1, ATP9A, AXIN2, B3GALT2, B3GAT3, BANF1, BAP1, BCL7A, BCL9, BECN1, BFSP1, BIK, BIVM, BKGD, BLZF1, BMP6, BMPR1A, BPIFB6, BRINP3, BSX, BTBD17, BTK, C11orf68, C19orf47, C1QTNF9B, C1orf141, C6orf52, CA5B, CADM2, CALHM4, CALML4, CAMK2N1, CAPN2, CAPZA3, CASP8, CAST, CATSPER3, CBX3, CBX7, CCDC154, CCDC159, CCDC28A, CCNC, CCNT2, CCR2, CCZ1B, CD177, CD28, CD46, CD9, CDA, CDC14B, CDC16, CDH1, CDK13, CDS2, CEACAM1, CEACAM5, CEBPG, CEL, CEP152, CEP68, CEP83, CEPT1, CETN2, CETN3, CFAP43, CFL1, CFTR, CHCHD5, CHMP2B, CHMP4B, CHMP5, CHPT1, CHRM3, CHRND, CLDN1, CLDN19, CLDN3, CLDN4, CLIC1, CLIC5, CLIP2, CLNK, CLXN, CNEP1R1, CNOT1, CNTN3, CNTN4, COA5, COBL, COL10A1, COMMD4, COX7A2L, COX7B, COX8A, COXFA4, CPE, CPEB1, CPT1A, CR2, CRLS1, CRYL1, CSGALNACT1, CSTB, CT45A3, CT45A5, CT45A7, CTNNA2, CTPS1, CTRL, CTSA, CTXN2, CUL4A, CUX1, CXCL14, CXCL9, CXorf66, CYP4F8, CYREN, CYRIA, CYTH3, DAOA, DAP3, DBI, DDT, DDX27, DDX52, DDX60L, DEFB105A, DEFB135, DEFB4B, DENND5A, DEXI, DHRS11, DHX32, DKK2, DLX1, DMRTB1, DNAJA1, DNAJB1, DNAJB5, DNAJC12, DNAJC15, DNAJC5G, DNALI1, DNHD1, DNMBP, DNPH1, DNTTIP1, DOK4, DPY19L4, DRAM2, DRC11, DRD2, DSC2, DSEL, DSG3, DSP, DSTN, DUSP1, DUSP3, DUXA, DXO, DYNC1I2, DYNC2LI1, EBAG9, EBF1, EDN1, EDNRA, EFCAB5, EFNB2, EGLN1, EIF3C, EIF3F, EIF3J, EIF4G3, ELF1, ELMOD3, ELOB, ELOVL7, ELSPBP1, ENDOG, ENO1, ENPP1, ENSA, EPB41L4B, EPCAM, EPDR1, EPS8L2, ESD, ETAA1, ETS2, ETV6, EXT2, EZH1, EZHIP, F2R, FADD, FAH, FAM199X, FAM24A, FAM76A, FAM90A23, FBLN7, FBXO41, FBXO9, FBXW8, FCN2, FERMT1, FGD3, FIS1, FKBP6, FKBP9, FN1, FNDC11, FOLR2, FOXR2, FRG1, FRMD7, FRMPD1, FZD5, GAB1, GABPB2, GABRA3, GALE, GALNT18, GATC, GCNT2, GDE1, GDF10, GDPD2, GDPD3, GFPT1, GIMAP1-GIMAP5, GIMAP4, GJB1, GLTPD2, GLYATL3, GMNN, GMPPB, GNB1, GNG2, GNL1, GNLY, GOT2, GPBP1L1, GPR22, GPX4, GPX8, GREB1L, GREM1, GRHPR, GRID2, GRIN3A, GTF2H2, GZMA, H1-7, H2BC8, H2BW2, H3-3B, H4C12, HDHD3, HECTD2, HECTD3, HECW1, HILPDA, HMBOX1, HMGB2, HNRNPA0, HNRNPA2B1, HNRNPCL4, HNRNPU, HOXA11, HPCAL1, HRK, HS6ST3, HSD11B1, HSP90AB1, HSPH1, HTR1D, HYKK, IAH1, IDO2, IER3IP1, IFIT1, IFNA13, IFNA2, IFT172, IFT88, IGF2BP2, IGLON5, IGSF23, IK, IL23R, IMMT, INAVA, INPP5B, IRAG2, IREB2, IRF7, ISM1, ITFG1, ITGB1, ITGB8, ITGBL1, JHY, JPT1, JSRP1, JUN, JUP, KATNAL1, KBTBD7, KCNAB3, KCNC1, KCNG4, KCNJ5, KCNK5, KCNK9, KCNMB4, KCNS3, KDM1A, KDM6B, KIAA1191, KIAA1958, KIAA2012, KIF1B, KIF3B, KLB, KLC4, KLF5, KLHL22, KRT20, KRT38, KRT6C, KRT80, KRTAP22-2, KRTAP4-4, KRTAP4-7, LAMC2, LAMP3, LAMTOR3, LAX1, LCE2C, LCE3C, LCN6, LDB2, LGALS3, LGR5, LHB, LHX3, LIPT1, LMO7, LNPK, LPAR3, LPCAT3, LRCH1, LRIF1, LRIG3, LRMDA, LRR1, LRRC19, LRRC34, LRRC37B, LRRC47, LRRC72, LRRC74A, LRRFIP2, LSAMP, LSM14B, LSMEM1, LY6G5B, LYPD5, LYPD6, LYSMD1, LZTS2, MAB21L2, MACC1, MADD, MAGEE2, MAML2, MANEAL, MAOA, MAP3K8, MAP7D2, MAPK13, MAPKAPK2, MARCKSL1, MARCO, MARVELD2, MATN3, MCF2L, MCM4, MED10, MED4, MEIS3, MEP1A, METTL2B, METTL6, MEX3C, MFSD6L, MGAM2, MGST3, MICU2, MKKS, MLC1, MLX, MME, MMP1, MMP11, MMP14, MMP3, MORF4L2, MOSPD2, MOV10L1, MPC2, MRNIP, MRPS31, MS4A1, MS4A18, MSL1, MSMO1, MTCH2, MTCL2, MTIF3, MTRF1, MXI1, MYBPC2, MYBPC3, MYEF2, MYO1A, MYO1D, MYOZ2, N4BP2L2, NAA15, NACC1, NALF2, NANOGP8, NANOS1, NBPF6, NCAPG, NDFIP1, NDFIP2, NDNF, NDUFAF3, NDUFS4, NDUFS6, NECTIN1, NEK8, NET1, NEUROD1, NFKBID, NHLRC4, NHSL3, NIPSNAP1, NOX1, NPEPPS, NPPA, NPRL3, NRDE2, NSUN5, NTMT2, NUDT4, NUP210L, NUP43, NUP58, NUPR1, NUTF2P4, NUTM1, NXPE4, OBP2A, OLR1, ONECUT1, OPA1, OPCML, OPN1LW, OR10H2, OR10S1, OR12D2, OR13C2, OR13J1, OR2B3, OR3A1, OR4C12, OR51E2, OR52A5, OR52B4, OR52H1, OR5H6, OR5K4, OR6C4, OR6Q1, OR7D4, OR8G3, OR8J2, OR9G4, OSM, OST4, OTULIN, OVCH2, OXA1L, P2RY14, PAH, PAICS, PALLD, PAN3, PANK3, PAQR8, PCDHA9, PCDHB13, PDE8A, PDF, PDIA4, PDK3, PDXK, PDZD11, PFDN6, PFKFB1, PHACTR3, PHACTR4, PHB1, PHF1, PHF20, PHF6, PHGDH, PHKG1, PIBF1, PIH1D1, PIK3R5, PITX2, PLA2G2D, PLA2G4E, PLA2R1, PLAG1, PLAU, PLCB3, PLCB4, PLCG2, PLCH2, PLD3, PLD4, PLGLB2, PLPP1, PLXNA1, PLXNA2, PM20D2, PMPCA, PNMA8B, POGK, POGLUT2, POLG, POLR1A, POLR1B, POLR1D, POLR1F, POLR2B, POLR3B, PON2, POSTN, POTEG, POU3F3, PPARG, PPDPF, PPIE, PPME1, PPP1CC, PPP1R16A, PPP2R3B, PPP2R5B, PRB2, PRDM9, PRDX5, PRDX6, PRKAR1A, PROSER1, PRPH, PRR15L, PRR16, PRSS16, PSMB6, PTBP3, PTEN, PTH, PTPRK, PVALEF, PYGB, QPCTL, QPRT, QRICH2, RAB10, RAB11FIP1, RAB3GAP1, RAB5C, RAB6D, RAB7B, RABL2A, RAC1, RAD51AP2, RALGAPB, RALY, RANBP2, RANBP9, RAPSN, RASGRP3, RASSF6, RBFOX2, RBM18, RBM39, RBM41, RBM44, RBMX2, RBP2, RBP3, RDH10, RDH12, REXO4, RFX1, RNF128, RNF167, RNF32, RNF38, RNF43, RNF5, RNF8, RNH1, RNLS, RPAP1, RPGRIP1L, RPL21, RPLP0, RPP21, RPP30, RPS14, RPS18, RPS21, RRS1, RSPO3, RTCA, RUBCNL, RUSF1, RXFP1, S100A10, S100A7, SANBR, SAP18, SARS1, SCFD2, SCG5, SCGB1D1, SCGN, SCMH1, SCN5A, SDC4, SDE2, SEC22A, SEC24B, SELENON, SEM1, SEMA3C, SENP2, SEPHS2, SEPTIN14, SERINC2, SERPINB10, SETDB2, SFTA2, SGK2, SH3D19, SH3TC1, SHBG, SHISA2, SI, SIGLEC16, SIX1, SIX2, SKIC3, SLAMF8, SLC11A2, SLC15A1, SLC16A12, SLC17A1, SLC22A15, SLC25A26, SLC25A30, SLC25A36, SLC26A3, SLC27A3, SLC29A1, SLC30A2, SLC30A4, SLC35D1, SLC35D2, SLC35E2B, SLC40A1, SLC44A5, SLC4A7, SLC51A, SLC52A3, SLC5A3, SLC6A8, SLC71A2, SLC7A5, SLC9A1, SLCO2A1, SLIT1, SLITRK4, SMARCC2, SMIM10, SMIM15, SMIM19, SMLR1, SNAPC3, SND1, SOCS2, SOX4, SPART, SPATA1, SPATA3, SPATS1, SPHK2, SPIN1, SPINK1, SPO11, SPPL2B, SPR, SPRING1, SPRY3, SPRYD7, SRI, SRSF10, SRSF3, SSBP1, ST14, ST6GAL2, ST6GALNAC2, ST8SIA5, STARD5, STK39, STRBP, STRN, STUB1, STX16, STX19, STXBP4, STYX, SUCO, SUGT1, SUPT20H, SURF6, SUSD4, SV2A, SYCN, SYMPK, SYNGR2, SYNPO2, SYNPR, SYTL2, SZT2, TAAR8, TACC2, TADA2A, TAF10, TAS2R20, TBC1D23, TBC1D25, TCEAL2, TCFL5, TDRD6, TEAD3, TET3, TGFB3, THOP1, THPO, THRA, THSD4, TIA1, TINCR, TLL2, TLR1, TMCO6, TMEM100, TMEM126B, TMEM150B, TMEM150C, TMEM154, TMEM165, TMEM219, TMEM267, TMEM35A, TMEM63A, TMEM92, TMIGD1, TMPRSS11B, TMPRSS2, TNF, TNK1, TNNI3K, TNNT1, TOMM70, TOX3, TOX4, TPRA1, TRAF2, TRAP1, TRAT1, TREM2, TRIM39-RPP21, TRIM6-TRIM34, TRIM72, TRIO, TRMT2B, TRMT44, TRNAU1AP, TRUB1, TSC22D1, TSEN2, TSG101, TSKU, TSPAN17, TSPAN3, TTC39C, TTC8, TTPA, TUBG1, TXK, UBE2A, UBE2H, UBE2J2, UBE3C, UBQLN4, UBXN11, UFC1, UGT2B15, UGT2B4, UPF3A, UPK1B, UQCR11, USP17L1, USP17L11, USP17L13, USP17L18, USP17L21, USP17L22, USP17L24, USP53, UTP23, UTP4, VCAN, VMAC, VPREB1, VPS16, VPS36, WBP4, WDR87, WFDC3, WNT6, WRAP73, XKR6, XRCC1, XYLT2, YAP1, YTHDF1, YWHAB, YWHAZ, ZAP70, ZBED1, ZBTB49, ZC3H13, ZC3H6, ZDHHC11, ZDHHC4, ZDHHC9, ZEB2, ZFP1, ZFP90, ZNF141, ZNF267, ZNF277, ZNF32, ZNF385A, ZNF518B, ZNF528, ZNF571, ZNF585A, ZNF595, ZNF600, ZNF672, ZNF681, ZNF736, ZNF740, ZNF763, ZNF804A, ZNF92, ZNG1B, ZNG1C, ZNG1E, ZNHIT1, ZNRF2, ZSCAN18, ZSWIM9

Column: Table_4.xlsx-Sheet1-Unnamed_2
Genes (31): APOD, APOL6, CADM3, CCDC28A, CDH1, CLDN19, CLDN4, CXCL9, DUSP1, EBI3, EZH1, FBXO9, GABRA3, HAX1, IRF1, ITGA9, JUN, JUP, KCNMB3, LAMB3, LATS2, LAYN, NRAP, PTEN, SLC2A6, SLC6A8, TACR3, TLR2, TMEM100, TRIM14, VCAN
